Paper: PMC11170806
Source: Rummagene, which extracts columns of genes from supplementary tables. Genes are given as human symbols even where the study used another organism, and not in the table's order.

Column: 12957_2024_3435_MOESM2_ESM.xlsx-Supplementary_TableS2-ID
Genes (10): CDKN2D, EXOSC1, EXOSC10, EXOSC2, EXOSC6, EXOSC8, EXOSC9, MRPL28, TCEAL1, TPPP3

Column: 12957_2024_3435_MOESM3_ESM.xlsx-dataset1-dataset1_1
Genes (49): ACSL5, AGR2, ANPEP, AQP3, ATP5MK, B3GNT7, BBLN, CCND1, CHMP4B, CORO1B, GFUS, GPX4, GSTP1, HSBP1L1, HSPE1, IFT57, ISG15, JPT1, LAMTOR2, LDHB, LIMD2, LY6E, MAL2, MARCKSL1, MEX3A, MRPL12, MRPS21, NAPRT, NDUFAF8, NDUFS8, NHERF2, NME1, NTS, PCBD1, PHLDA2, PODNL1, PPP1CA, PRSS21, PSMA7, PTGS2, SDCCAG8, SLC25A39, SLC52A2, SNF8, SNRPD1, SUMO2, TPM1, TRIM8, WDR86

Column: 12957_2024_3435_MOESM3_ESM.xlsx-dataset1-dataset1_2
Genes (44): AQP10, C11orf97, C22orf15, CAPS, CAPSL, CATSPERD, CCDC74A, CCL15, CFAP107, CFAP126, CFAP141, CFAP144, CFAP276, CFAP90, CFAP95, CLXN, CRISP2, DRC1, DYDC2, ENKUR, EPPIN, FAM216B, GPR162, HOATZ, LRRC46, LRRC71, MAP3K19, MORN5, NLRP8, PIERCE1, PZP, RIIAD1, ROPN1L, RSPH1, RSPH9, SNTN, SPMIP6, TEKT1, TPPP3, TTC29, TUBA4B, UGT2B17, WDR38, ZNF474

Column: 12957_2024_3435_MOESM3_ESM.xlsx-dataset1-dataset1_3
Genes (44): AK1, BLVRB, BMP2, C16orf89, C1QA, C4BPA, CA12, CA2, CD24, CD55, CD74, CLDN18, CLIC3, CLU, CPB2, CST3, CXCL17, CYB5A, CYP4B1, DAB2, DBI, DHCR24, DRAM1, FOLR1, GGTLC1, GPX1, JUND, NFIX, PEBP4, PFN1, PIGR, PLA2G1B, PNRC1, RGS16, RNASE1, RPS26, SELENBP1, SFTA2, SFTPB, SFTPC, SLC34A2, SLPI, SUSD2, TRAPPC1

Column: 12957_2024_3435_MOESM3_ESM.xlsx-dataset1-dataset1_4
Genes (38): ALPP, ASPG, C12orf56, CD7, CLDN6, CNGB3, COX8C, CST6, CTNNA1, CXXC5, EEF1D, EFHD1, IGF2, IYD, KLK7, LCNL1, LMTK3, LY6K, MAB21L4, MYH9, PHACTR3, PLEC, POLR2F, RIT2, SERPINF1, SLC1A6, SLC2A3, SLC30A2, SPOCK2, SPTSSA, SYT7, SYT8, TMEM165, TNNC2, TNNT3, UPK1B, VTCN1, XAGE2

Column: 12957_2024_3435_MOESM3_ESM.xlsx-dataset1-dataset1_5
Genes (46): AGR3, ARIH1, ARNT2, ASCC2, BAIAP2, BRD2, EGR1, EIF1, FAU, GADD45B, HEXIM1, HPGD, IER2, JUN, NEK8, PDE4C, POLG2, PPM1N, PPP1R1B, RPL10A, RPL13, RPL13A, RPL18, RPL19, RPL23A, RPL28, RPL3, RPL31, RPL34, RPL41, RPLP0, RPLP1, RPS12, RPS14, RPS15, RPS19, RPS2, RPS28, RPS4Y1, RPS5, RPS8, RPS9, SFTPA1, SFTPA2, SLC39A8, TFPI

Column: 12957_2024_3435_MOESM3_ESM.xlsx-dataset1-dataset1_6
Genes (47): ACTG1, ANO1, AREG, BIRC3, C4BPB, CCNA1, CDA, CDKN2A, COL6A1, COL6A2, DSG2, DSP, EREG, FAM133A, FAM3C, FBXO32, FGFBP1, FYB1, GADD45A, GAPDH, GPR183, GPX3, HMGA1, ITGA3, ITGAV, KIF6, KRT18, KRT19, KRT8, LRATD2, MELTF, MET, MYEOV, NBL1, NECTIN2, PDZK1IP1, PLS3, S100A2, SACK1A, SERPINB1, SH3BGRL3, SLC38A5, TAP1, TM4SF1, TNFRSF21, TREM1, TRIM31

Column: 12957_2024_3435_MOESM3_ESM.xlsx-dataset1-dataset1_7
Genes (50): BASP1, CALD1, CAMK2N1, CARHSP1, CBX3, CDKN2A, CHCHD2, COL1A1, CREB5, CRIP1, CRIP2, CYCS, DPYSL3, EIF3K, F2R, FAM3B, FSCN1, FSTL1, GJA1, H2AZ2, IFITM1, IL32, KDELR2, KRT81, LSM5, MARCKS, MCAM, MDK, NFE2L3, NNMT, OCIAD2, PCSK1N, PERP, PPIA, PSMB9, PTMA, PTN, PXDN, RAC1, RALA, RPA3, RPL37, SEC61G, SMOC1, STMN1, SUB1, TMC5, TOMM7, TSHZ2, VIM

Column: 12957_2024_3435_MOESM3_ESM.xlsx-dataset3-dataset3_1
Genes (39): AQP3, C16orf89, CD74, CTSD, CTSH, CXCL14, CYP2B6, DLC1, DPP4, FAM20A, FLNA, FOLR1, GPRC5A, HOPX, LMO3, LPCAT1, LY6E, MGP, MGST1, MUC5B, NAPSA, NPC2, NRGN, PAG1, PIGR, RNASE1, RPL13, RPL41, SCGB3A1, SCGB3A2, SELENOP, SFTA2, SFTPA1, SFTPA2, SFTPB, SLC34A2, SPINK5, TPT1, WFDC2

Column: 12957_2024_3435_MOESM3_ESM.xlsx-dataset3-dataset3_2
Genes (49): AGR2, ANXA10, B2M, BCAS1, CAMK2N1, CAPN8, CEACAM5, CLDN18, CLTB, CST3, CTSE, CYP3A5, DHRS9, DUOX2, GALNT5, GLUL, GSN, KLF2, KLF6, LAMB3, LGALS3, LGALS4, LPCAT4, LYZ, MUC13, MUC5AC, MUCL3, MYBPC1, MYL12A, PLA2G10, PLAC8, PSCA, REG4, S100A11, S100A14, S100A6, S100P, SDCBP2, SH3BGRL3, SPINK4, TCN1, TFF1, TM4SF4, TSPAN1, TSPAN8, TXNIP, VILL, VSIG1, VSIG2

Column: 12957_2024_3435_MOESM3_ESM.xlsx-dataset3-dataset3_3
Genes (48): ABCC5, ADAM23, ADH7, AKR1C1, AKR1C2, AKR1C3, ALDH3A1, AP2M1, ARHGEF26, ATP1B3, ATP2B1, CCNL1, CD44, CD9, DSC3, DSG3, DST, FBN2, FSCN1, FZD7, GJA1, GPC3, GPNMB, GPX2, IGFBP2, KRT15, KRT19, KRT5, LMO4, MAGEA4, MAP1B, MARCKS, NFE2L2, NTRK2, PERP, PFN2, PGD, PKP1, PRDX1, RAB6B, SGK1, SLC2A1, SOX2, TCF4, TFRC, TP63, WWTR1, YBX1

Column: 12957_2024_3435_MOESM3_ESM.xlsx-dataset3-dataset3_4
Genes (41): ASCL1, BAALC, BASP1, BPIFA1, BPIFB2, BTG2, CALCA, CCL20, CEMIP, COLEC11, CPE, CRYAB, CXCL8, FAM177A1, FGL1, FOXA1, GFRA3, GOT1, GSTA2, HSP90B1, HSPA1A, HSPA1B, HSPA5, HSPA6, IER5, KCNMB4, KLK12, NAMPT, NCOA7, NFKBIA, NPW, ODC1, PTGS2, RFPL4B, RHOB, SEC11C, SERPINF1, SLC12A2, SLC7A2, TCIM, TFF3

Column: 12957_2024_3435_MOESM4_ESM.xlsx-Supplementary_TableS2-HN1
Genes (127): AGR2, AKR1C3, AQP3, AREG, ASCC2, ATP1B1, ATP1B3, B2M, BBLN, C16orf89, C3, C4BPA, CAPN8, CAPS, CCND1, CD24, CD55, CD74, CD9, CEACAM5, CHCHD2, CHMP4B, CLDN18, CLTB, CLU, COL1A1, CORO1B, CPE, CSTB, CTNNA1, CTSD, CXCL17, CXCL8, CYB5A, CYP4B1, DBI, DHCR24, DRAM1, DSG2, DSP, EEF1D, EIF1, EIF3K, EPHA2, EREG, FABP5, FAU, FBXO32, FLNA, FOLR1, GADD45B, GAPDH, GGTLC1, GLUL, GPRC5A, GPX1, GPX4, GSN, GSTP1, HPGD, HSPE1, IER5, IGFBP2, ISG15, ITGA3, KDELR2, KRT18, KRT19, KRT8, LDHB, LGALS3, LGALS4, LIMD2, LPCAT1, LY6E, MARCKSL1, MDK, MET, MRPS21, MYH9, NAPSA, NDRG1, NDUFAF8, NDUFS8, NECTIN2, NFIX, NNMT, NPC2, NRGN, OCIAD2, ODC1, PDE4C, PEBP4, PERP, PHLDA2, PLA2G10, PNRC1, POLR2F, PPIA, PPP1CA, PRDX1, PTGS2, RAC1, RGS16, RHOB, RNASE1, S100A11, S100A14, S100A6, S100P, SCGB3A2, SELENBP1, SFTPA1, SFTPA2, SFTPB, SFTPC, SH3BGRL3, SLC39A8, SLC52A2, SLPI, SOX9, SPINK5, SUMO2, TCIM, TM4SF1, TM4SF4, TPT1

Column: 12957_2024_3435_MOESM5_ESM.xlsx-Lasso-Gene_or_feature
Genes (8): CHCHD2, CXCL17, GGTLC1, GPRC5A, KRT18, POLR2F, SFTPB, SLPI
